Paper: PMC11217362
Gene lists read by software from the paper's tables and supplementary files (Rummagene). Names were converted to human gene symbols, whatever the organism studied; row order is not kept.

Column: 41467_2024_49633_MOESM1_ESM.pdf-1-Gene
Genes (6): IRS2, PCK2, G6PC1, STAT4, HPRT1, FGF21
